Gene lists read by software from the paper's tables and supplementary files (Rummagene). Names were converted to human gene symbols, whatever the organism studied; row order is not kept.

Genes (1577): A4GALT, A4GNT, ABLIM3, ABO, ACAA1, ACADM, ACADSB, ACADVL, ACAN, ACAP2, ACAT2, ACE, ACP1, ACP5, ACP6, ACTN1, ACVRL1, ACYP2, ADA2, ADAM22, ADAM23, ADAMTS13, ADAMTS15, ADAMTS5, ADAMTSL1, ADAMTSL2, ADGRE2, ADGRF5, ADGRG1, ADH1A, ADH1B, ADH1C, ADH4, ADH5, ADH6, ADH7, ADI1, ADIPOQ, ADM2, ADPRS, ADSS1, AFM, AGFG1, AGRN, AGT, AHSG, AIF1L, AK1, AKR1A1, AKR1B1, AKR1C3, AKR1C4, AKR7A2, AKR7A3, ALAD, ALB, ALCAM, ALDH1A1, ALDH2, ALDH3A1, ALDH3B1, ALDOA, ALDOB, ALDOC, ALKBH3, ALOX15B, ALPG, AMIGO2, AMY1A, AMY2A, AMY2B, ANG, ANGPT1, ANGPT2, ANGPTL1, ANGPTL3, ANGPTL4, ANKRD27, ANTXR2, ANXA1, ANXA11, ANXA2, ANXA4, ANXA5, ANXA7, AOC1, AOC2, AP1G2, AP2A2, APCS, APLP1, APLP2, APMAP, APOA4, APOA5, APOB, APOBEC3G, APOC1, APOC3, APOE, APOF, APOH, APOL1, APOL3, APP, APRT, ARB2A, ARF4, ARFIP1, ARG1, ARHGAP25, ARHGAP45, ARHGEF25, ARL3, ARL4D, ARRB1, ARSA, ARSB, ARSK, ART3, ART4, ASAH2, ASF1A, ASGR1, ASIP, ASL, ASPH, ASPN, ASRGL1, ATF6, ATP1B2, ATRN, ATXN3, AZGP1, B3GALT6, B3GLCT, B3GNT2, B3GNT8, B4GALT1, B4GALT2, B4GALT6, B4GALT7, BAG1, BCAM, BCAN, BCAT2, BCHE, BDH2, BDNF, BID, BIN1, BLVRA, BMP10, BMP7, BMPER, BOC, BOLA1, BPHL, BPI, BPIFA2, BPIFB1, BPNT1, BPNT2, BRSK2, BST1, BTC, BTD, BTNL8, BTNL9, C1QC, C1QL1, C1QTNF3, C1QTNF5, C1QTNF9, C1orf198, C1orf56, C3, C4BPA, C5, C6, C7, C8G, C9, CA1, CA10, CA11, CA13, CA3, CA6, CA8, CACNA2D3, CACYBP, CADM1, CADM3, CALB2, CALCB, CAMP, CAPG, CAPN2, CARD19, CASP3, CASS4, CAT, CBL, CBLN1, CBLN4, CBR1, CBR3, CCDC126, CCDC134, CCDC80, CCL11, CCL14, CCL15, CCL16, CCL17, CCL18, CCL21, CCL22, CCL23, CCL25, CCL28, CCL3, CCL3L1, CCL4L1, CCL5, CCL7, CCL8, CCM2, CCN4, CCN5, CCNH, CCS, CCT5, CD109, CD14, CD160, CD177, CD200, CD200R1, CD209, CD244, CD274, CD300A, CD300C, CD33, CD36, CD4, CD46, CD48, CD55, CD58, CD59, CD5L, CD68, CD7, CD72, CD8A, CD93, CDCP1, CDH17, CDH5, CDHR5, CDKN1B, CDNF, CDON, CEACAM8, CEL, CELA2A, CETN3, CFD, CFH, CFHR1, CFHR2, CFHR3, CFHR4, CFHR5, CFI, CFL2, CFP, CHAD, CHGA, CHGB, CHI3L1, CHI3L2, CHIT1, CHKB, CHL1, CHMP2A, CHRD, CHRDL2, CHST11, CHST12, CHST15, CHST4, CHST9, CILP2, CINP, CKMT1A, CLEC11A, CLEC12A, CLEC1B, CLEC3B, CLIC5, CLINT1, CLMP, CLN5, CLPS, CLSTN1, CLSTN2, CMBL, CMPK1, CNDP1, CNN1, CNP, CNPY3, CNRIP1, CNTFR, CNTN1, CNTN2, CNTN4, CNTN5, CNTNAP2, COCH, COL10A1, COL15A1, COL18A1, COL1A1, COL2A1, COL3A1, COL6A1, COL6A2, COL6A3, COL9A1, COLEC11, COLEC12, COLGALT1, COMP, CPA4, CPB1, CPB2, CPLX1, CPLX2, CPM, CPN2, CPNE1, CPOX, CPQ, CPXM1, CPZ, CR1, CR2, CRABP2, CRADD, CRAT, CREB3L4, CREG1, CRELD1, CRHBP, CRIPTO, CRISP2, CRISPLD2, CRKL, CRLF1, CRNN, CROT, CRP, CRTAC1, CRTAM, CRYBB1, CRYGD, CRYZ, CSF1R, CSF2RB, CSGALNACT2, CSRP1, CST1, CST2, CST3, CST4, CST5, CST6, CST7, CTRB1, CTRB2, CTSB, CTSD, CTSH, CTSO, CTSS, CTSV, CTSZ, CXCL1, CXCL10, CXCL11, CXCL12, CXCL13, CXCL16, CXCL5, CXCL6, CYB5A, CYB5R2, CYRIB, CYTL1, DAPK2, DARS1, DARS2, DBI, DBNL, DCLK1, DCTD, DCTPP1, DCXR, DDOST, DDT, DDX19A, DDX19B, DECR2, DEFA5, DEFB1, DEFB104A, DEFB4A, DHX58, DKK1, DKK3, DLD, DLK1, DLK2, DLL1, DLL4, DMKN, DNAJB1, DNAJB12, DNAJB14, DNAJB4, DNAJB6, DNAJB9, DNAJC10, DNAJC17, DNER, DNPH1, DPEP1, DPEP2, DPP7, DPT, DPY30, DSCAM, DSG2, DTD1, DTD2, DTYMK, DUT, DYNLL2, EBI3, ECH1, ECHS1, ECI1, ECI2, ECM1, EDA2R, EDAR, EDIL3, EFEMP1, EFNA3, EFNA4, EFNA5, EFNB2, EGF, EGFLAM, EGFR, EGLN1, EIF1AD, ELANE, ELMO1, EMILIN3, ENDOU, ENG, ENGASE, ENO1, ENO2, ENO3, ENPEP, ENPP2, ENPP5, ENPP6, ENPP7, ENTPD5, ENTPD6, EPB41, EPHA1, EPHA10, EPHA2, EPHA4, EPHA5, EPHB1, EPHB2, EPHB4, EPHB6, EPO, ERAP1, ERAP2, ERBB3, ERO1B, ESAM, ESD, ESM1, ESS2, ETFA, EVA1C, EVL, F10, F11, F13B, F2, F5, F7, F8, FABP1, FABP2, FAH, FAHD1, FAIM, FAM151A, FAM171A1, FAM171B, FAM177A1, FAM20A, FAM20B, FAM234B, FAM3B, FAM3D, FAP, FAS, FASN, FBLN1, FBLN5, FBP1, FBP2, FCER2, FCGR2A, FCGR2B, FCGR3A, FCGR3B, FCMR, FCN1, FCN2, FCRL1, FCRL3, FCRL4, FCRL6, FCRLB, FER, FETUB, FGF23, FGFBP1, FGFBP3, FGFR1, FGFR3, FGG, FGL1, FGR, FH, FHIT, FIS1, FJX1, FKBP14, FKBP1B, FKBP2, FKBP4, FLII, FLRT2, FLRT3, FLT1, FLT4, FMOD, FN1, FOLR2, FOLR3, FOXO3, FRZB, FSTL1, FSTL3, FSTL4, FSTL5, FTCD, FTL, FUT3, FUT5, FUT8, G6PD, GAA, GALNT10, GALNT13, GALNT16, GALP, GAS1, GAS6, GATM, GC, GCA, GCKR, GCLM, GDF15, GFER, GFRA1, GFRA2, GFRAL, GFUS, GGH, GGPS1, GHR, GHRL, GKN2, GLB1, GLCE, GLIPR2, GLO1, GLRX, GLRX2, GLRX3, GLTPD2, GM2A, GMFG, GMPR2, GNGT2, GNLY, GNMT, GNPDA1, GNPNAT1, GNPTG, GOLM1, GOLM2, GP1BA, GP5, GP6, GPC1, GPC5, GPCPD1, GPNMB, GPX7, GRAMD1C, GRAP, GRAP2, GRB10, GREM1, GREM2, GRN, GSN, GSR, GSS, GSTA1, GSTM1, GSTM3, GSTM4, GSTO1, GSTP1, GSTT1, GSTT2B, GSTZ1, GUCA2B, GUK1, GUSB, GXYLT1, GZMB, GZMK, GZMM, H6PD, HADH, HAGH, HAMP, HAPLN1, HAPLN4, HAVCR1, HAVCR2, HBQ1, HBZ, HDGF, HDGFL3, HDHD2, HDHD3, HEBP1, HEXB, HEXIM1, HEXIM2, HGD, HGFAC, HHIP, HIBCH, HJV, HK2, HMOX1, HNRNPAB, HOMER2, HP, HPCAL1, HPGDS, HRG, HS6ST1, HS6ST3, HSD17B14, HSP90B1, HSPA13, HSPB1, HSPE1, HSPG2, HTATIP2, HTN3, HTRA1, HYAL1, IBSP, ICAM1, ICAM4, ICAM5, ICOSLG, IDH1, IDI1, IDI2, IDUA, IFI16, IFIT3, IFNAR1, IFNGR1, IFNLR1, IGDCC4, IGF1R, IGF2R, IGFALS, IGFBP1, IGFBP2, IGFBP3, IGFBP4, IGFBP5, IGFBP7, IGFLR1, IGLL1, IGLON5, IGSF3, IGSF8, IHH, IL10RB, IL12B, IL12RB1, IL13RA1, IL15RA, IL16, IL17B, IL17RA, IL17RD, IL18BP, IL18R1, IL18RAP, IL1R1, IL1R2, IL1RAP, IL1RN, IL20RA, IL22, IL22RA2, IL27RA, IL2RA, IL2RB, IL33R, IL36R, IL5RA, IL6R, IL6ST, INHBB, INHBC, INPP5B, INSL5, INSR, IRAG1, IRAK4, IRF3, ISG15, ISLR2, ISOC1, ITGA2, ITIH1, ITIH2, ITIH3, ITIH4, ITIH5, ITLN1, ITPA, ITPKA, IVD, JAG1, JUND, KCNAB2, KDR, KIAA1549L, KIR2DL2, KIR2DL3, KIR2DL4, KIR2DS2, KIR3DS1, KIRREL2, KL, KLB, KLC1, KLK10, KLK11, KLK12, KLK13, KLK14, KLK3, KLK7, KLK8, KLKB1, KLRB1, KNG1, KPNA6, KREMEN1, KRT1, KRT20, KRT5, KYAT3, KYNU, LAG3, LAMC2, LANCL1, LAP3, LARGE1, LAYN, LBP, LCN1, LCN2, LCP1, LCT, LDHA, LDHB, LDLRAP1, LEAP2, LECT2, LEFTY2, LEP, LEPR, LGALS2, LGALS3, LGALS3BP, LGALS4, LGALS8, LGALS9, LGALSL, LGMN, LGR4, LHB, LIFR, LILRA2, LILRA3, LILRA4, LILRA5, LILRA6, LILRB1, LILRB2, LILRB3, LILRB5, LINGO1, LIPN, LMAN2L, LOXL3, LPO, LRIG1, LRIG3, LRP10, LRP11, LRP12, LRP4, LRP8, LRPAP1, LRRC15, LRRC32, LRRC4B, LRRTM4, LSAMP, LTBP4, LTF, LUM, LY75, LY9, LYPD3, LYPLAL1, LYVE1, LYZ, LZIC, MAD1L1, MAGI2, MAN1A2, MAN1C1, MAN2B2, MANBA, MANEA, MANF, MANSC1, MANSC4, MAP1LC3A, MAPK12, MAPK13, MAPK3, MAPK8, MAPK9, MAPKAPK2, MAPRE1, MAPRE2, MARK3, MASP1, MATN2, MATN3, MATN4, MAX, MBL2, MCEE, MCEMP1, MCF2L, MCTS1, MDGA1, MDGA2, MDK, MET, METAP1, METTL24, MFAP2, MFAP4, MFGE8, MGAT1, MGAT2, MGAT4B, MGP, MIA, MIF, MINPP1, MMAB, MMP1, MMP10, MMP12, MMP13, MMP19, MMP7, MMP8, MMP9, MOB1A, MPG, MPO, MPPED2, MRC1, MRC2, MSMB, MSMP, MSR1, MST1, MTHFD2, MTHFS, MTHFSD, MTRF1L, MUC16, MVD, MX1, MXRA7, MXRA8, MYBPC1, MYDGF, MYOC, MYOM2, MYORG, MYZAP, NAAA, NADK, NAGK, NAGLU, NAGPA, NANS, NAP1L4, NAPG, NAXE, NBL1, NCAM1, NCAM2, NCAN, NCR1, NDE1, NDRG3, NDST1, NECTIN4, NEK7, NELL1, NEO1, NETO1, NFASC, NHEJ1, NID1, NID2, NIT2, NLGN1, NLGN4X, NMB, NME2, NME4, NMRAL1, NMRK1, NMT2, NNMT, NOG, NOTCH1, NOTUM, NPDC1, NPL, NPNT, NPPA, NPPB, NPTX1, NPTX2, NPTXR, NPW, NQO1, NQO2, NRCAM, NRP1, NRP2, NSF, NT5C2, NT5C3A, NT5C3B, NT5DC3, NT5E, NT5M, NTF3, NTM, NTN1, NTN4, NTNG1, NTRK2, NTRK3, NTS, NUCB1, NUDCD3, NUDT1, NUDT12, NUDT2, NUDT5, NUDT9, OAF, OBP2B, OGN, OLFM1, OLFM2, OLFML3, OMG, OPHN1, OSMR, OVCA2, OXT, P4HB, PAICS, PAM, PARK7, PATE4, PCBD1, PCBD2, PCDH10, PCDH9, PCNP, PCOLCE, PCOLCE2, PCSK1, PCSK1N, PCSK2, PCSK7, PCSK9, PCYOX1, PDCD1LG2, PDCD5, PDCD6, PDCD6IP, PDE4A, PDE5A, PDGFD, PDGFRA, PDGFRB, PDGFRL, PDHX, PDIA5, PDLIM1, PDLIM4, PDXK, PEAR1, PECR, PENK, PET117, PEX14, PF4, PF4V1, PFKM, PGLS, PGLYRP1, PGLYRP2, PGLYRP3, PGM1, PGM2, PGP, PGRMC1, PHPT1, PI3, PIANP, PIGR, PILRA, PIN4, PIP, PKDCC, PKLR, PKP2, PLA2G12B, PLA2G2A, PLA2G7, PLA2R1, PLAAT2, PLAT, PLAU, PLAUR, PLCG1, PLCG2, PLD3, PLEK, PLEKHA1, PLEKHA7, PLG, PLOD2, PLOD3, PLTP, PLXNA1, PLXNA4, PLXNB2, PLXNC1, PLXND1, PMM2, PMVK, PNKP, PNLIP, PNLIPRP1, PNLIPRP2, PNP, POFUT1, POFUT3, POGLUT3, POLI, POLM, POMC, POR, POSTN, PPA1, PPA2, PPCS, PPIC, PPID, PPIE, PPIH, PPIL1, PPP1R14A, PPP1R1A, PPT1, PRCP, PRDX1, PRDX6, PREP, PRG2, PRG3, PRKCA, PRKCSH, PROC, PROK2, PROS1, PRSS1, PRSS2, PRSS22, PRSS27, PRSS3, PRSS57, PRSS8, PRTN3, PRXL2A, PSAP, PSAPL1, PSAT1, PSG3, PSG4, PSG5, PSG7, PSG9, PSMB1, PSMB4, PSMD9, PSME1, PSME2, PTEN, PTGDS, PTGES2, PTGFRN, PTGR1, PTGR3, PTHLH, PTK7, PTN, PTP4A2, PTPN7, PTPN9, PTPRS, PTPRU, PXDN, PYGL, QPCT, QPCTL, QSOX2, RAB1A, RAB21, RAB22A, RAB31, RAB6B, RAD1, RAD23B, RALB, RARRES1, RARRES2, RBM3, RBP1, RBP4, RBP7, RCAN1, RCN1, RECQL, REG1A, REG1B, REG3A, REG3G, REG4, RELT, REN, RET, RETN, REXO2, RFESD, RFK, RGMA, RGMB, RGS18, RIDA, RIGI, RIPK2, RMDN1, RNASE1, RNASE2, RNASE3, RNASE4, RNASE6, RNASET2, RNPEP, ROBO1, ROR1, ROR2, RPE, RPL12, RPS6KA1, RRAS2, RRM1, RRM2B, RSPO1, RSPO3, RSPO4, RTN4IP1, RTN4R, RTP4, S100A12, S100A14, S100A16, S100A2, S100A4, S100A6, S100A7, SAA1, SAA2, SAA4, SAR1A, SARS2, SAT2, SBDS, SCARA5, SCARF1, SCARF2, SCG3, SCGB3A1, SCO2, SCUBE1, SCUBE3, SDCBP, SDF2, SDF2L1, SDSL, SECTM1, SELE, SELENOW, SELL, SELP, SELPLG, SEMA3C, SEMA3E, SEMA3G, SEMA4A, SEMA5A, SEMA6A, SEMA6B, SEMA7A, SEPSECS, SERPINA1, SERPINA10, SERPINA11, SERPINA12, SERPINA3, SERPINA4, SERPINA5, SERPINA7, SERPINA9, SERPINB1, SERPINB13, SERPINB4, SERPINB5, SERPINB8, SERPIND1, SERPINE1, SERPINE2, SERPINF1, SERPINF2, SERPING1, SERPINH1, SEZ6L, SF3B4, SFRP1, SFRP4, SFTPB, SFTPD, SGK3, SH2D1A, SH3BGRL2, SH3BGRL3, SH3BP2, SH3GLB2, SHANK3, SHBG, SHH, SHMT1, SIAE, SIGLEC1, SIGLEC12, SIGLEC14, SIGLEC5, SIGLEC6, SIGLEC7, SIGLEC9, SIRPA, SIRPB1, SIRPG, SLAMF6, SLAMF7, SLIT2, SLITRK1, SLITRK3, SLITRK5, SLITRK6, SLPI, SMAD1, SMAP1, SMOC1, SMOC2, SMPD1, SMPDL3A, SNAP29, SNPH, SNUPN, SNX1, SNX8, SOD3, SORCS1, SORD, SPARCL1, SPATA20, SPHK1, SPINK1, SPINK2, SPINK4, SPINK6, SPINK7, SPINK9, SPINT1, SPINT2, SPINT3, SPOCK2, SPOCK3, SPON1, SPON2, SPP1, SRA1, SRGN, SRI, SRL, ST3GAL1, ST3GAL6, ST6GALNAC6, ST8SIA6, STAMBP, STAMBPL1, STARD5, STAT1, STAT3, STAT6, STIM1, STUB1, STX4, STX7, STX8, SULT1A3, SUMO3, SVEP1, SWAP70, SYK, SYT11, TAC1, TACO1, TAFA5, TAGLN, TAGLN2, TALDO1, TAPBPL, TAX1BP3, TBC1D5, TBCB, TBCE, TCEA2, TCL1A, TCN1, TCN2, TEC, TEK, TEPSIN, TES, TESC, TF, TFF1, TFF2, TFF3, TFPI, TFPI2, TGFBI, TGFBR3, TGM3, TGM4, THBS2, THBS3, THBS4, THG1L, THPO, THSD1, THYN1, TIE1, TIGIT, TIMD4, TIMP2, TIMP3, TIMP4, TINAGL1, TIRAP, TLE5, TLL1, TLR1, TLR2, TLR3, TMEM106A, TMEM132A, TMEM132B, TMEM132C, TMEM132D, TMEM190, TMEM9, TMPO, TNC, TNFAIP3, TNFAIP6, TNFAIP8, TNFRSF11B, TNFRSF17, TNFRSF19, TNFRSF1A, TNFRSF1B, TNFRSF21, TNFSF12, TNFSF13B, TNFSF14, TNFSF15, TNFSF8, TNR, TP53I3, TPI1, TPM4, TPP1, TPSAB1, TPSB2, TPST1, TPST2, TREM1, TREM2, TREML1, TREML2, TRIL, TRIM3, TRIP10, TSG101, TSSC4, TSTD1, TTL, TWSG1, TXNDC15, TXNDC5, TXNL4B, TYRO3, UAP1, UBASH3B, UBE2F, UBLCP1, UBXN2B, UCMA, UGDH, UGP2, UGT1A1, UGT1A6, ULK3, UNC45A, UNC5B, UNC5C, UNC5D, UPP1, UROD, UROS, USP15, USP8, UST, VASN, VAV1, VEGFA, VEGFC, VIM, VIT, VNN2, VOPP1, VPS26A, VSIR, VTA1, VTI1B, VTN, VWA1, VWA2, VWC2, VWF, WARS1, WFDC1, WFDC2, WFDC5, WFIKKN1, WFIKKN2, WIF1, WWOX, XCL2, XG, XPNPEP1, XRCC4, XXYLT1, YARS1, YWHAB, ZG16, ZG16B, ZYX
Column: 40659_2025_598_MOESM3_ESM.csv--gene_exposure

Genes (831): A4GALT, A4GNT, ABLIM3, ABO, ACAA1, ACADM, ACADSB, ACADVL, ACAN, ACAP2, ACAT2, ACE, ACP1, ACP5, ACP6, ACTN1, ACVRL1, ACYP2, ADA2, ADAM22, ADAM23, ADAMTS13, ADAMTS15, ADAMTS5, ADAMTSL1, ADAMTSL2, ADGRE2, ADGRF5, ADGRG1, ADH1A, ADH1B, ADH1C, ADH4, ADH5, ADH6, ADH7, ADI1, ADIPOQ, ADM2, ADPRS, ADSS1, AFM, AGFG1, AGRN, AGT, AGTPBP1, AHSG, AIF1L, AK1, AKR1A1, AKR1B1, AKR1C3, AKR1C4, AKR7A2, AKR7A3, ALAD, ALB, ALCAM, ALDH1A1, ALDH2, ALDH3A1, ALDH3B1, ALDOA, ALDOB, ALDOC, ALKBH3, ALOX15B, ALPG, AMD1, AMIGO2, AMY1A, AMY2A, AMY2B, ANG, ANGPT1, ANGPT2, ANGPTL1, ANGPTL3, ANGPTL4, ANKRD27, ANTXR2, ANXA1, ANXA11, ANXA2, ANXA4, ANXA5, ANXA7, AOC1, AOC2, AP1G2, AP2A2, APCS, APLP1, APLP2, APMAP, APOA4, APOA5, APOB, APOC1, APOC3, APOE, APOF, APOH, APOL1, APOL3, APP, APRT, ARF4, ARG1, ARHGAP25, ARHGAP45, ARHGEF25, ARL3, ARL4D, ARRB1, ARSA, ARSB, ARSK, ART4, ASAH2, ASF1A, ASGR1, ASIP, ASPH, ASPN, ATF6, ATXN3, AZGP1, BAG1, BCAM, BCAT2, BDH2, BDNF, BID, BIN1, BMP10, BMPER, BOC, BOLA1, BPHL, BPI, BPNT1, BPNT2, BST1, BTC, BTNL8, BTNL9, C1QC, C1QL1, C1QTNF5, C3, C5, C6, C7, C9, CALB2, CALCB, CAPG, CBL, CBLN1, CBLN4, CBR1, CCDC80, CCL14, CCL15, CCL17, CCL23, CCL25, CCL28, CCL5, CCL7, CCL8, CCM2, CCN4, CCN5, CCS, CCT5, CD109, CD14, CD160, CD177, CD209, CD244, CD46, CD48, CD55, CD59, CD5L, CD68, CD7, CD72, CD8A, CD93, CDCP1, CDON, CEL, CELA2A, CETN3, CFHR1, CFHR2, CFHR3, CFHR4, CHAD, CHGB, CHI3L1, CHKB, CHL1, CHRD, CHST4, CILP2, CINP, CLIC5, CLINT1, CLMP, CLN5, CLSTN2, CMBL, CNDP1, CNPY3, CNTN1, CNTN2, COCH, COLEC12, COMP, CPB2, CPLX1, CPLX2, CPN2, CPNE1, CPXM1, CRADD, CREG1, CRHBP, CRKL, CRLF1, CRNN, CRP, CRTAM, CSF2RB, CTRB2, CXCL10, CXCL11, CXCL13, CXCL5, CYTL1, DAPK2, DBNL, DCTD, DCTPP1, DCXR, DDOST, DECR2, DEFA5, DEFB4A, DHX58, DKK1, DKK3, DLD, DLK1, DLK2, DLL1, DLL4, DNER, DNPH1, DPEP1, DPEP2, DPP7, DPY30, DSCAM, DTD2, DUT, EBI3, ECH1, ECI2, ECM1, EDA2R, EDAR, EDIL3, EFEMP1, EFNB2, EGF, EGFR, EGLN1, ELMO1, ENDOU, ENO2, ENPP2, ENPP5, ENPP6, ENPP7, EPHA4, EPHB1, EPHB2, ERAP1, ERAP2, ERBB3, ERO1B, ESAM, ETFA, EVL, FABP1, FABP2, FAHD1, FAIM, FAM3B, FAM3D, FCER2, FCMR, FCN1, FCN2, FCRL1, FCRL3, FCRL4, FCRL6, FCRLB, FER, FETUB, FGF23, FGFR3, FGL1, FGR, FIS1, FJX1, FKBP2, FLII, FLRT2, FLRT3, FMOD, FOLR2, FOLR3, FOXO3, FRZB, FSTL1, FSTL3, FSTL4, FSTL5, FTCD, FUT5, FUT8, G6PD, GAA, GALP, GAS1, GATM, GCKR, GDF15, GFER, GFRAL, GGH, GGPS1, GKN2, GLCE, GLIPR2, GLRX2, GLRX3, GMFG, GMPR2, GNMT, GNPNAT1, GNPTG, GOLM1, GOLM2, GP1BA, GP5, GP6, GPC5, GPCPD1, GPNMB, GPX7, GRAP, GRB10, GREM1, GREM2, GRN, GSTM3, GSTM4, GSTT1, GSTT2, GSTZ1, HAGH, HAVCR1, HAVCR2, HBZ, HDGF, HDHD2, HDHD3, HEBP1, HGD, HGFAC, HHIP, HIBCH, HK2, HMOX1, HRG, HSPA13, HTRA1, HYAL1, IBSP, ICAM4, ICOSLG, IDI1, IDI2, IDUA, IFIT3, IFNLR1, IGFALS, IGFBP1, IGFBP3, IGFBP4, IGFBP5, IGFBP7, IGLL1, IGSF3, IGSF8, IL17B, IL22, IL22RA2, IL27RA, IL36R, IL6R, INHBC, INSL5, INSR, IRAG1, IRAK4, ISG15, ISLR2, ISOC1, ITIH3, ITIH5, ITPKA, IVD, JAG1, KLC1, KLRB1, KYAT3, KYNU, LARGE1, LBP, LCN1, LDHA, LDLRAP1, LEAP2, LECT2, LGMN, LGR4, LILRB1, LILRB2, LIPN, LOXL3, LRIG1, LRIG3, LRP10, LRP11, LRP12, LRP4, LRP8, LRPAP1, LSAMP, LTBP4, LY75, LY9, LYPD3, LYVE1, LZIC, MAGI2, MANBA, MANEA, MANF, MAPK1, MAPK3, MAPK9, MARK3, MASP1, MATN2, MATN3, MATN4, MAX, MBL2, MCEE, MCF2L, MCTS1, MDGA1, MDGA2, METAP1, MFAP2, MFAP4, MFGE8, MGAT1, MGAT2, MGP, MIA, MIF, MMAB, MMP10, MMP12, MMP13, MMP19, MMP7, MMP8, MMP9, MRC2, MRS2, MSMB, MSMP, MTHFS, MTHFSD, MUC16, MXRA7, MXRA8, MYOC, MYOM2, MYZAP, NAAA, NADK, NAGK, NAGPA, NAP1L4, NAXE, NCAM2, NCAN, NDE1, NDRG3, NDST1, NECTIN4, NEK7, NELL1, NEO1, NET1, NETO1, NEU1, NFASC, NHEJ1, NID2, NIT2, NLGN1, NMB, NMRK1, NMT2, NNMT, NOTUM, NPDC1, NPL, NPPA, NPPB, NPR2, NPTX1, NPTX2, NPTXR, NRP1, NSF, NT5M, NTM, NTNG1, NUCB1, NUDT5, NUDT9, OAF, OBP2B, OLFM1, OLFM2, OMG, OSMR, OVCA2, PARK7, PATE4, PCDH9, PCNP, PCSK1, PCSK2, PCSK7, PCSK9, PDCD1LG2, PDCD5, PDCD6, PDE4A, PDE5A, PDGFD, PDGFRA, PDIA5, PDXK, PEAR1, PECR, PENK, PEX14, PF4, PGLYRP1, PGLYRP2, PGM1, PGM2, PGP, PHPT1, PIANP, PIGR, PIN4, PIP, PKDCC, PKP2, PLA2G2A, PLA2R1, PLCG1, PLCG2, PLD3, PLEK, PLOD2, PLOD3, PLTP, PMVK, PNKP, PNP, POFUT3, POLI, PPA1, PPCS, PPIC, PPID, PPIE, PPIH, PPIL1, PPT1, PRG3, PRG4, PRKCA, PRSS3, PSAP, PSG3, PSG4, PSG5, PSG7, PSG9, PSMD9, PSME1, PSME2, PTGES2, PTGFRN, PTGR1, PTGR3, PTK7, PTN, PTPRS, PTPRU, PXDN, PYGL, QPCTL, QSOX2, RAB1A, RAB21, RAB31, RAB6B, RAD1, RALB, RARRES2, RBM3, RBP1, RCN1, REG1B, REG3G, REG4, RELT, RET, RETN, RFESD, RFK, RGMA, RGMB, RGS18, RIGI, RIPK2, RNASE3, ROBO1, ROR1, ROR2, RPE, RRAS2, RRM1, RSPO1, RSPO3, RSPO4, RTP4, S100A12, S100A14, S100A16, S100A2, S100A4, S100A6, S100A7, SAA2, SAR1A, SAT2, SBDS, SCARF1, SCARF2, SCG3, SCO2, SDF2, SDSL, SECTM1, SERPINA5, SERPINB4, SERPINE1, SERPINF1, SEZ6L, SF3B4, SFRP1, SFRP4, SFTPB, SFTPD, SGK3, SHBG, SIAE, SIRPA, SIRPG, SLIT2, SLPI, SMAD1, SMAP1, SMOC1, SMOC2, SMPD1, SMPDL3A, SNPH, SNX1, SNX8, SOD3, SPARCL1, SPINK1, SPINT1, SPINT2, SPOCK3, SPON2, SRA1, SSPN, ST8SIA6, STAT1, STAT3, STAT6, STIM1, STUB1, STX4, STX8, SUMO3, SUPT20H, SVEP1, SYT11, TACO1, TBCB, TBCE, TCEA2, TCL1A, TEC, TES, TESC, TFF1, TFF3, TFPI, TGM3, TGM4, THBS2, THBS3, THBS4, THSD1, THYN1, TIGIT, TIMD4, TIMP3, TIMP4, TLE5, TLL1, TLR1, TLR2, TLR3, TMEM9, TNFAIP3, TNFAIP6, TNFRSF11B, TNFRSF17, TNFRSF19, TNFRSF21, TNFSF12, TNFSF13B, TNFSF14, TNFSF15, TPP1, TPSB2, TPST1, TPST2, TREM2, TRIL, TRIM3, TRIP10, TSSC4, TTL, TWSG1, TYRO3, UBE2F, UCMA, UGDH, ULK3, UNC5B, UNC5C, UPP1, UST, VASN, VAV1, VEGFA, VEGFC, VIM, VIT, VNN2, VOPP1, VPS26A, VSIR, VTI1B, VTN, VWA1, VWA2, VWC2, VWF, WFDC1, WFDC2, WFDC5, WFIKKN1, WFIKKN2, WIF1, WWOX, XG, XPNPEP1, XRCC4, ZG16, ZNF592, ZYX
Column: 40659_2025_598_MOESM3_ESM.csv--exposure

Genes (782): A4GALT, A4GNT, ABLIM3, ABO, ACAA1, ACADM, ACADSB, ACADVL, ACAN, ACAP2, ACAT2, ACE, ACP1, ACP5, ACP6, ACVRL1, ACYP2, ADA2, ADAM22, ADAM23, ADAMTS13, ADAMTS15, ADAMTS5, ADAMTSL1, ADAMTSL2, ADGRE2, ADGRF5, ADGRG1, ADH1A, ADH1B, ADH1C, ADH5, ADH6, ADI1, ADIPOQ, ADM2, ADPRS, ADSS1, AFM, AGRN, AGT, AGTPBP1, AHSG, AIF1L, AKR1A1, AKR1B1, AKR1C3, AKR7A2, AKR7A3, ALAD, ALCAM, ALDH1A1, ALDH2, ALDH3A1, ALDH3B1, ALDOB, ALDOC, ALKBH3, ALOX15B, ALPG, AMD1, AMIGO2, AMY1A, AMY2A, AMY2B, ANG, ANGPT1, ANGPT2, ANGPTL1, ANGPTL3, ANGPTL4, ANKRD27, ANTXR2, ANXA1, ANXA11, ANXA2, ANXA4, ANXA5, ANXA7, AOC1, AOC2, AP1G2, AP2A2, APCS, APLP2, APMAP, APOA4, APOA5, APOB, APOC1, APOC3, APOE, APOF, APOH, APOL1, APOL3, APP, ARF4, ARG1, ARHGAP25, ARHGAP45, ARHGEF25, ARL3, ARL4D, ARRB1, ARSA, ARSB, ART4, ASAH2, ASF1A, ASGR1, ASIP, ASPH, ASPN, ATXN3, AZGP1, BAG1, BCAM, BCAT2, BDH2, BDNF, BID, BIN1, BMP10, BMPER, BOC, BPHL, BPI, BPNT1, BPNT2, BST1, BTC, BTNL8, BTNL9, C1QC, C1QL1, C1QTNF5, C3, C5, C6, C7, C9, CALB2, CALCB, CAPG, CBL, CBLN1, CBLN4, CBR1, CCDC80, CCL14, CCL15, CCL17, CCL23, CCL25, CCL28, CCL5, CCL7, CCL8, CCM2, CCN4, CCN5, CCS, CCT5, CD109, CD14, CD160, CD177, CD209, CD244, CD46, CD48, CD55, CD59, CD5L, CD68, CD7, CD72, CD8A, CDCP1, CDON, CEL, CELA2A, CETN3, CFHR1, CFHR2, CFHR3, CFHR4, CHAD, CHGB, CHI3L1, CHKB, CHL1, CHRD, CHST4, CILP2, CINP, CLIC5, CLINT1, CLMP, CLN5, CLSTN2, CMBL, CNDP1, CNPY3, CNTN1, CNTN2, COCH, COLEC12, COMP, CPB2, CPLX1, CPN2, CPNE1, CPXM1, CRADD, CREG1, CRHBP, CRKL, CRLF1, CRNN, CRP, CRTAM, CSF2RB, CTRB2, CXCL10, CXCL11, CXCL5, CYTL1, DAPK2, DBNL, DCTD, DCTPP1, DCXR, DDOST, DECR2, DEFA5, DHX58, DKK1, DKK3, DLD, DLK1, DLK2, DLL1, DLL4, DNER, DNPH1, DPEP1, DPEP2, DPP7, DPY30, DSCAM, DTD2, DUT, EBI3, ECH1, ECI2, ECM1, EDA2R, EDAR, EDIL3, EFEMP1, EFNB2, EGF, EGFR, EGLN1, ELMO1, ENDOU, ENPP2, ENPP5, ENPP6, ENPP7, EPHA4, EPHB1, EPHB2, ERAP1, ERAP2, ESAM, ETFA, EVL, FABP1, FABP2, FAIM, FAM3B, FAM3D, FCER2, FCMR, FCN1, FCN2, FCRL1, FCRL3, FCRL4, FCRL6, FCRLB, FER, FETUB, FGF23, FGFR3, FGL1, FGR, FIS1, FJX1, FKBP2, FLII, FLRT2, FLRT3, FMOD, FOLR2, FOLR3, FOXO3, FRZB, FSTL1, FSTL4, FTCD, FUT5, FUT8, G6PD, GAA, GALP, GAS1, GATM, GCKR, GDF15, GFER, GFRAL, GGH, GGPS1, GKN2, GLCE, GLIPR2, GLRX2, GLRX3, GMFG, GMPR2, GNMT, GNPTG, GOLM1, GOLM2, GP1BA, GP6, GPC5, GPCPD1, GPNMB, GPX7, GREM1, GREM2, GRN, GSTM3, GSTM4, GSTT1, GSTZ1, HAGH, HAVCR1, HAVCR2, HBZ, HDGF, HDHD2, HDHD3, HEBP1, HGD, HGFAC, HHIP, HIBCH, HK2, HMOX1, HRG, HSPA13, HTRA1, HYAL1, IBSP, ICAM4, IDI1, IDI2, IDUA, IFIT3, IFNLR1, IGFALS, IGFBP1, IGFBP3, IGFBP4, IGFBP5, IGFBP7, IGLL1, IGSF3, IGSF8, IL17B, IL22, IL22RA2, IL27RA, IL36R, IL6R, INHBC, INSL5, INSR, IRAG1, IRAK4, ISG15, ISLR2, ISOC1, ITIH3, ITIH5, ITPKA, IVD, JAG1, KLC1, KLRB1, KYNU, LARGE1, LBP, LCN1, LDHA, LDLRAP1, LEAP2, LECT2, LGMN, LGR4, LILRB1, LILRB2, LIPN, LOXL3, LRIG1, LRIG3, LRP11, LRP12, LRP4, LRP8, LRPAP1, LSAMP, LTBP4, LY75, LY9, LYPD3, LYVE1, LZIC, MAGI2, MANBA, MANEA, MANF, MAPK1, MAPK3, MAPK9, MARK3, MASP1, MATN2, MATN3, MATN4, MAX, MBL2, MCEE, MCF2L, MCTS1, MDGA1, MDGA2, METAP1, MFAP2, MFAP4, MFGE8, MGAT1, MGAT2, MGP, MIA, MMAB, MMP10, MMP12, MMP13, MMP19, MMP7, MMP8, MMP9, MRC2, MRS2, MSMB, MSMP, MTHFS, MTHFSD, MUC16, MXRA7, MYOC, MYOM2, MYZAP, NAAA, NADK, NAGK, NAGPA, NAXE, NCAM2, NCAN, NDE1, NDRG3, NDST1, NECTIN4, NEK7, NELL1, NEO1, NET1, NETO1, NEU1, NFASC, NHEJ1, NID2, NIT2, NLGN1, NMB, NMRK1, NMT2, NNMT, NOTUM, NPDC1, NPL, NPPA, NPPB, NPTX1, NPTX2, NPTXR, NRP1, NT5M, NTM, NTNG1, NUCB1, NUDT5, OAF, OBP2B, OLFM1, OLFM2, OSMR, OVCA2, PARK7, PATE4, PCDH9, PCNP, PCSK1, PCSK2, PCSK7, PCSK9, PDCD1LG2, PDCD5, PDCD6, PDE5A, PDGFD, PDGFRA, PDIA5, PDXK, PEAR1, PECR, PENK, PF4, PGLYRP1, PGLYRP2, PGM1, PGM2, PGP, PHPT1, PIANP, PIGR, PIN4, PIP, PKDCC, PKP2, PLA2G2A, PLA2R1, PLCG1, PLCG2, PLD3, PLEK, PLOD2, PLOD3, PLTP, PMVK, PNKP, PNP, POFUT3, POLI, PPA1, PPCS, PPIC, PPID, PPIH, PPIL1, PPT1, PRG4, PRKCA, PRSS3, PSAP, PSG3, PSG4, PSG5, PSG7, PSG9, PSMD9, PSME1, PSME2, PTGES2, PTGFRN, PTGR1, PTGR3, PTK7, PTN, PTPRS, PTPRU, PXDN, PYGL, QPCTL, QSOX2, RAB1A, RAB21, RAB31, RAB6B, RAD1, RALB, RARRES2, RBP1, RCN1, REG1B, REG3G, REG4, RELT, RET, RETN, RFESD, RFK, RGMA, RGMB, RGS18, RIGI, RIPK2, RNASE3, ROBO1, ROR1, ROR2, RPE, RRM1, RSPO1, RSPO3, RSPO4, RTP4, S100A12, S100A14, S100A16, S100A2, S100A4, S100A6, S100A7, SAA2, SAR1A, SAT2, SBDS, SCARF1, SCARF2, SCG3, SCO2, SDF2, SDSL, SECTM1, SERPINA5, SERPINB4, SERPINE1, SERPINF1, SEZ6L, SF3B4, SFRP1, SFRP4, SFTPB, SFTPD, SGK3, SHBG, SIAE, SIRPA, SIRPG, SLIT2, SLPI, SMAD1, SMAP1, SMOC1, SMOC2, SMPD1, SMPDL3A, SNPH, SNX1, SNX8, SOD3, SPARCL1, SPINK1, SPINT1, SPINT2, SPOCK3, SPON2, SRA1, SSPN, ST8SIA6, STAT3, STAT6, STIM1, STUB1, STX8, SUMO3, SUPT20H, SVEP1, SYT11, TBCB, TBCE, TCEA2, TCL1A, TEC, TES, TESC, TFF1, TFF3, TFPI, TGM3, TGM4, THBS2, THBS3, THBS4, THSD1, THYN1, TIGIT, TIMD4, TIMP3, TIMP4, TLE5, TLL1, TLR1, TLR2, TLR3, TMEM9, TNFAIP3, TNFAIP6, TNFRSF11B, TNFRSF17, TNFRSF19, TNFRSF21, TNFSF12, TNFSF13B, TNFSF14, TNFSF15, TPP1, TPSB2, TPST1, TPST2, TREM2, TRIL, TRIM3, TRIP10, TSSC4, TTL, TWSG1, TYRO3, UCMA, UGDH, ULK3, UNC5B, UNC5C, UPP1, UST, VASN, VAV1, VEGFA, VEGFC, VIM, VIT, VNN2, VOPP1, VPS26A, VSIR, VTI1B, VTN, VWA1, VWA2, VWC2, VWF, WFDC1, WFDC2, WFDC5, WFIKKN1, WFIKKN2, WIF1, WWOX, XG, XRCC4, ZG16, ZNF592, ZYX
Column: 40659_2025_598_MOESM6_ESM.csv--exposure

Genes (7): BIN1, CD33, GRN, GSTP1, MYZAP, PILRA, SERPINF2
Column: 40659_2025_598_MOESM7_ESM.xlsx-Sheet1-Unnamed_0

Genes (16): ACHE, BCHE, CHRNA7, DRD2, GABBR2, GRIN1, GRIN2A, GRIN2B, GRIN2C, GRIN2D, GRIN3A, HTR2A, HTR3A, IL1B, NOS1, TNFAIP6
Column: 40659_2025_598_MOESM8_ESM.xlsx-Sheet1-Drug_target

Paper: PMC11971886
